Paper: PMC8969139
Source: Rummagene, which extracts columns of genes from supplementary tables. Genes are given as human symbols even where the study used another organism, and not in the table's order.

Column: dmd.121.000633.nxml--Unnamed_0
Caption: of M4. CYP1A2 was also involved in the production of M2–M4, M7, and M12 (**Table 2**)  Human recombinant CYP450 enzymes involved in the formation of DLX metabolites in vitroControlCYP1A2CYP2A6CYP2B6CYP2C8CYP2C9CYP2C19CYP2D6CYP2E1CYP3A4
Genes (9): CYP1A2, CYP2A6, CYP2B6, CYP2C19, CYP2C8, CYP2C9, CYP2D6, CYP2E1, CYP3A4
